Source: Rummagene, which extracts columns of genes from supplementary tables. Genes are given as human symbols even where the study used another organism, and not in the table's order.

Genes (8): IL15, CD80, CCL19, VEGFA, CCL4, CXCL10, CXCL1, CD274
Column: 12265_2024_Article_10571.nxml-Table_2-Only_HCMs

Genes (11): IL5, IL2, IL18, KLK1, IL22, CX3CL1, IL3, IL10, IL17A, IL4, CCL20
Column: 12265_2024_Article_10571.nxml-Table_2-Only_HCFs

Genes (14): HABP2, ITGB2, CFD, SPTAN1, LMAN2, MTHFD1, RAP1B, TGFBI, FN1, CES1, F8, F11R, IL6ST, PLA2G7
Column: 12265_2024_10571_MOESM1_ESM.docx-0-Gene_name

Paper: PMC12701023
